Paper: PMC9474674
Source: Rummagene, which extracts columns of genes from supplementary tables. Genes are given as human symbols even where the study used another organism, and not in the table's order.

Column: v1.xml-Table_2-Gene
Genes (6): CHD8 CHAMP1 SACS TBX3 TCF4 PIGL
